Paper: PMC11826475
Source: Rummagene, which extracts columns of genes from supplementary tables. Genes are given as human symbols even where the study used another organism, and not in the table's order.

Column: NRR-20-2998.nxml-Table_3-Protein
Genes (48): DBH ITGAX ORM1 APOL2 LBP TF SERPIND1 ALB F2 IGLL5 ACTC1 ITGB3 FCGBP HPX APOL1 PCDHGC5 GSN SHBG XAB2 AMBP NT5E CPN2 CA4 APOA4 LOC102724971 NAGLU CD14 SERPINA4 HPR LPA AZGP1 TTR F13A1 PFKL BRPF1 SERPING1 GC KNG1 CETP JCHAIN APOC1 F5 C2 KLKB1 AHSG OLFM4 SERPINA6 CD5L
